Paper: PMC5012644
Gene lists read by software from the paper's tables and supplementary files (Rummagene). Names were converted to human gene symbols, whatever the organism studied; row order is not kept.

Column: v1.xml-Table_1-Gene
Genes (19): LDHA, CA9, VEGFA, BNIP3, FBP1, FYN, SPAG4, CDCP1, SLC2A1, MMP1, HK2, ALDOA, PGK1, KDM5C, CXCR4, CA12, KDM3A, CCND1, HILPDA
